Gene lists read by software from the paper's tables and supplementary files (Rummagene). Names were converted to human gene symbols, whatever the organism studied; row order is not kept.

Genes (11): NLRP5, NLRP7, PADI6, NLRP2, CDC20, KHDC3L, TUBB8, BTG4, PATL2, TLE6, TRIP13
Column: main.nxml--Gene_symbol
Caption: Ten additional human MEGs (**Table 1**)  Summary of known human maternal effect genesBTG4CDC20KHDC3LNLRP2NLRP5NLRP7PADI6PATL2TLE6TRIP13TUBB8

Genes (10): REC114, MEI1, CEP120, BRWD1, ATRX, PCNT, PLK4, TOP6BL, FMN2, CCNB3
Column: mmc1.xlsx-Table_S1-Table_S1_Maternal_genes_associated_with_abnormalities_of_chromosome_number_in_the_oocyte_embryo
Caption: and full text. Details of the search and review process are provided in the **Supplemental methods**  Document S1. Supplemental methods and Tables S1–S4

Genes (80): GCLM, BTG4, HIRA, H3-3B, BCAS2, ZAR1, ZFP36L2, ZBED3, EHMT2, PADI6, DNMT3L, DNMT1, TRIM28, IGF2BP2, KDM4A, YAP1, PLAG1, TUBB8, CXXC1, NLRP4, PUM1, EED, NLRP2, CDC20, TP73, TET3, CTNNB1, MAPK1, DDB1, CNOT6L, NLRP5, SETDB1, CTCF, MED12, PATL2, KDM1A, KMT2D, RING1, DNMT3A, MGAT1, AGO2, UCHL1, TRIP13, UBE2A, RNF2, TUT7, YTHDF2, KHDC3L, TUT4, TCL1A, NLRP7, BNC1, SMARCA4, DCAF13, EXOSC10, ATG5, ZFP57, TLE6, KDM1B, NPM2, OOEP, NLRP9, EZH2, H2AC1, HSF1, SLBP, DGCR8, DTL, KPNA6, HSP90B1, MAPK3, SETD2, DICER1, H2AC4, MLH3, UHRF1, RAD9A, PDK1, DPPA3, CDX2
Column: mmc1.xlsx-Table_S2-Table_S2_Mammalian_maternal_effect_genes
Caption: and full text. Details of the search and review process are provided in the **Supplemental methods**  Document S1. Supplemental methods and Tables S1–S4

Paper: PMC8756509
